Paper: PMC8357555
Source: Rummagene, which extracts columns of genes from supplementary tables. Genes are given as human symbols even where the study used another organism, and not in the table's order.

Column: jer-21004.nxml--Gene
Caption: retardation. Other mutations observed were in AMPD2, KCNQ5, SCN1B, SETD2, ZNF142, and DNM1L gene (**Table 5**)  Genetic mutation of other cases (n=15)TSC1NF1MECP2NCF4ROGD IDYRK1ASCN1ACSNK2BERCC8SLC6A8AMPD2KCNQ5SCN1BSETD2ZNF142DNM1LAHDC1
Genes (16): AHDC1, AMPD2, CSNK2B, DNM1L, DYRK1A, ERCC8, KCNQ5, MECP2, NCF4, NF1, SCN1A, SCN1B, SETD2, SLC6A8, TSC1, ZNF142
